Paper: PMC8902071
Gene lists read by software from the paper's tables and supplementary files (Rummagene). Names were converted to human gene symbols, whatever the organism studied; row order is not kept.

Column: fvets-09-799386.nxml--Unnamed_1
Caption: Using Illumina Next Seq-**5**  Top 10 abundantly expressed transcripts unique to poor-quality semen7SKARF6SIX1MSGN1OR4E2OR1B1OR11H6OTPKRTAP27-1SNRNP27
Genes (9): ARF6, KRTAP27-1, MSGN1, OR11H6, OR1B1, OR4E2, OTP, SIX1, SNRNP27
